Paper: PMC5752532 (part 2 of 3)
Source: Rummagene, which extracts columns of genes from supplementary tables. Genes are given as human symbols even where the study used another organism, and not in the table's order.

Column: oncotarget-08-109436-s005.xlsx-Up-BMC_Cancer_1; oncotarget-08-109436-s005.xlsx-Up-Unnamed_284
Caption: text mining results and the matched genes for each condition can be found in **Supplementary File 4**
Genes (5): IFI30 ARL6IP1 CRKL MAD2L1 BRCA1

Column: oncotarget-08-109436-s005.xlsx-Up-BMC_Genomics_2
Caption: text mining results and the matched genes for each condition can be found in **Supplementary File 4**
Genes (10): TYMS KIF23 BUB1 BRCA1 ARL6IP1 WASF1 MCM3 CDK1 ELAVL1 ACTL6A

Column: oncotarget-08-109436-s005.xlsx-Up-Unnamed_288
Caption: text mining results and the matched genes for each condition can be found in **Supplementary File 4**
Genes (9): WASF1 ARL6IP1 ACTL6A BUB1 TYMS BRCA1 MCM3 ELAVL1 KIF23

Column: oncotarget-08-109436-s005.xlsx-Up-Blood_6
Caption: text mining results and the matched genes for each condition can be found in **Supplementary File 4**
Genes (5): AARS1 MTHFD2 WARS1 IFI30 CDC25B

Column: oncotarget-08-109436-s005.xlsx-Up-Nuclear_Acids_Research_5; oncotarget-08-109436-s005.xlsx-Up-Unnamed_296
Caption: text mining results and the matched genes for each condition can be found in **Supplementary File 4**
Genes (5): KIF23 KIF14 SLC7A6 TYMS BUB1

Column: oncotarget-08-109436-s005.xlsx-Up-PROTEOMICS_2
Caption: text mining results and the matched genes for each condition can be found in **Supplementary File 4**
Genes (6): AARS1 WARS1 HPRT1 ACP1 RUVBL1 HSP90AA1

Column: oncotarget-08-109436-s005.xlsx-Up-Neoplasia_6; oncotarget-08-109436-s005.xlsx-Up-Neoplasia_7
Caption: text mining results and the matched genes for each condition can be found in **Supplementary File 4**
Genes (5): DDX11 TNPO1 ACOT9 NUP160 TAF5

Column: oncotarget-08-109436-s005.xlsx-Up-Nuclear_Acids_Research_6
Caption: text mining results and the matched genes for each condition can be found in **Supplementary File 4**
Genes (5): BRCA1 RAD1 MSH6 RFC4 RAD54L

Column: oncotarget-08-109436-s005.xlsx-Up-Modern_Pathology; oncotarget-08-109436-s005.xlsx-Up-Unnamed_312
Caption: text mining results and the matched genes for each condition can be found in **Supplementary File 4**
Genes (6): KIF14 NVL ZNF281 COG2 TTC13 DAP3

Column: oncotarget-08-109436-s005.xlsx-Up-Nuclear_Acids_Research_7
Caption: text mining results and the matched genes for each condition can be found in **Supplementary File 4**
Genes (5): DAP3 HSP90AA1 EIF2S2 BRIX1 WARS1

Column: oncotarget-08-109436-s005.xlsx-Up-Blood_7; oncotarget-08-109436-s005.xlsx-Up-Unnamed_320
Caption: text mining results and the matched genes for each condition can be found in **Supplementary File 4**
Genes (5): ADAR NUP85 DAP3 KIF14 NUCKS1

Column: oncotarget-08-109436-s005.xlsx-Up-Journal_of_Experemental_Medcine_1
Caption: text mining results and the matched genes for each condition can be found in **Supplementary File 4**
Genes (6): RAD54L COG2 UCK2 HSP90AA1 MTHFD2 ELF4

Column: oncotarget-08-109436-s005.xlsx-Up-Unnamed_324
Caption: text mining results and the matched genes for each condition can be found in **Supplementary File 4**
Genes (5): MTHFD2 ELF4 COG2 ATRX HSP90AA1

Column: oncotarget-08-109436-s005.xlsx-Up-PROTEOMICS_3
Caption: text mining results and the matched genes for each condition can be found in **Supplementary File 4**
Genes (5): EIF2S2 ACOT9 CENPI GOLT1B DAP3

Column: oncotarget-08-109436-s005.xlsx-Up-Journal_of_Proteome_Research
Caption: text mining results and the matched genes for each condition can be found in **Supplementary File 4**
Genes (14): PARP12 IMMT PSMA6 EIF2S2 FN3KRP HPRT1 RUVBL1 POLR2H HSP90AA1 CDK1 WARS1 TNPO1 GOLT1B MOCOS

Column: oncotarget-08-109436-s005.xlsx-Up-Unnamed_332
Caption: text mining results and the matched genes for each condition can be found in **Supplementary File 4**
Genes (10): WARS1 RUVBL1 FN3KRP IMMT POLR2H MOS TNPO1 PSMA6 HPRT1 PARP12

Column: oncotarget-08-109436-s005.xlsx-Up-BMC_Genomics_3
Caption: text mining results and the matched genes for each condition can be found in **Supplementary File 4**
Genes (9): NETO2 WASF1 DDX11 CDK1 FBXO5 LHX2 WARS1 ARL6IP1 SLC25A17

Column: oncotarget-08-109436-s005.xlsx-Up-Unnamed_336
Caption: text mining results and the matched genes for each condition can be found in **Supplementary File 4**
Genes (8): DDX11 ARL6IP1 WARS1 LHX2 NETO2 FBXO5 SLC25A17 WASF1

Column: oncotarget-08-109436-s005.xlsx-Up-PROTEOMICS_-_Clinical_Applications
Caption: text mining results and the matched genes for each condition can be found in **Supplementary File 4**
Genes (6): PSMA6 NUP160 HSP90AA1 WARS1 CRKL BUB3

Column: oncotarget-08-109436-s005.xlsx-Up-Cancer_Research_10
Caption: text mining results and the matched genes for each condition can be found in **Supplementary File 4**
Genes (5): POLR2H TAF5 CDK1 EIF2S2 MCM3

Column: oncotarget-08-109436-s005.xlsx-Up-Neoplasia_8
Caption: text mining results and the matched genes for each condition can be found in **Supplementary File 4**
Genes (6): NFATC2IP CDC25B COG2 RAD1 PRKCI NVL

Column: oncotarget-08-109436-s005.xlsx-Down-Genes_Chromosomes_and_Cancer
Caption: text mining results and the matched genes for each condition can be found in **Supplementary File 4**
Genes (5): PGAP3 HPGD PPP1R3C TP53AIP1 CRYL1

Column: oncotarget-08-109436-s005.xlsx-Down-Unnamed_3
Caption: text mining results and the matched genes for each condition can be found in **Supplementary File 4**
Genes (5): CRYL1 HPGD TP53AIP1 PER1 PPP1R3C

Column: oncotarget-08-109436-s005.xlsx-Down-BMC_Genomics; oncotarget-08-109436-s005.xlsx-Down-Unnamed_7
Caption: text mining results and the matched genes for each condition can be found in **Supplementary File 4**
Genes (5): FHIT ACAA1 CRYL1 GULP1 TRIM13

Column: oncotarget-08-109436-s006.xlsx-Sheet1-Unnamed_3
Caption: genes with the highest importance scores, and then built three new deep learning models. **Supplementary File 5**
Genes (30): DSG1 ALOX12 PTGDS RPN1 KNTC1 POLR2H CLDN17 MRM2 PARPBP EMP1 GREB1 CCNB1 GMPS ATP13A3 PCLAF DLGAP5 SMC4 TIMELESS TMPRSS11D CRISP3 SPAG5 PER1 ANKLE2 BIRC5 TMEM43 STIL DSG2 KIF18B PAMR1 FBXO5

Column: oncotarget-08-109436-s006.xlsx-Sheet1-Unnamed_8
Caption: genes with the highest importance scores, and then built three new deep learning models. **Supplementary File 5**
Genes (29): KBTBD2 CHAD BRINP1 FLRT3 CROT LETM1 CHKB ATG16L1 PRRX2 KRT24 CLDN10 POLR2H UCHL1 MALL SLC35C1 CYP3A5 SCEL ZNF415 TRMT9B TCN1 ALG12 LCN2 OTUB2 FN1 EHF SLPI CERT1 HHEX TNFAIP6

Column: oncotarget-08-109436-s006.xlsx-Sheet1-Unnamed_13
Caption: genes with the highest importance scores, and then built three new deep learning models. **Supplementary File 5**
Genes (30): CCNE1 RXRA SMC1A NCAPG2 RNH1 KIF2C RND3 USP2 TUBB2A ERCC6L POLA2 MCM3 NUP62CL PRIM1 SYNGR3 CFI BAIAP2 RAD51AP1 PRC1 PPARGC1A FOXM1 SYCP2 TOP2A EXO1 DTL RFC3 DOK4 MCM4 OSBPL1A HSPB8

Column: oncotarget-08-109436-s007.xlsx-Sheet1-Table_4a_List_of_40_frequently_selected_genes_for_distinguishing_cancer_from_normal_patients
Caption: genes achieved a sensitivity = 73.9%, specificity = 84.3%, and average accuracy = 81.4%. **Supplementary File 6**
Genes (40): FANCI DNMT1 CENPF UPK1A KIF2C STIL WDHD1 MCM5 ALOX12 ORC6 MCM2 CDC7 DTL KIF14 NCAPG2 TOP2A ENDOU RFC4 MELK CRNN THSD4 MCM4 UBE2C PRC1 CDKN2A MCM6 FOXM1 SMC4 TIMELESS EDN3 MAL KNTC1 PARP1 CRISP3 ECT2 MCM3 SLC27A6 GINS1 NEK2 TOPBP1

Column: oncotarget-08-109436-s007.xlsx-Sheet1-Table_4b_List_of_68_frequently_selected_genes_for_distinguishing_cancer_from_CIN_patients
Caption: genes achieved a sensitivity = 73.9%, specificity = 84.3%, and average accuracy = 81.4%. **Supplementary File 6**
Genes (63): RPLP2 ATP13A3 SLPI FCGBP PGAP4 SPINK5 TCN1 RPL36 TTC39A TST FXR1 TMEM40 ITGB1 FST SCNN1G KCND3 NTM THSD4 GLTP CRNN IL20RA KRT15 SULF1 KRT13 PLLP SLC20A1 ATP2B1 LCN2 PKIA TNFAIP6 MALL FNDC3B PDIA5 P2RY2 NEMP1 TTC22 KRT4 GREM1 FN1 LAMA4 CRABP2 COA3 CLCA4 KLK11 TENT4A INHBA CLDN10 COL8A1 NOP53 SNX4 MARCKSL1 PIK3C2B S100A12 U2SURP CEP170 DEFB1 VWA5A SYNGR1 STX2 SLC35C1 SCNN1B DUOX1 KPNA1

Column: oncotarget-08-109436-s007.xlsx-Sheet1-Table_4c_List_of_52_frequently_selected_genes_for_distinguishing_CIN_from_normal_patients
Caption: genes achieved a sensitivity = 73.9%, specificity = 84.3%, and average accuracy = 81.4%. **Supplementary File 6**
Genes (52): DTL AURKA PRIM1 RFC4 SMOX CDKN2A ZBED2 GMNN RACGAP1 RAD51AP1 DONSON IFI16 HELLS E2F8 TMEM97 CHEK1 MCM2 MCM6 MCM4 RAD51 CDC7 FEN1 PCNA STIL ZWILCH GUSB ECT2 DHFR BRCA1 TIMELESS SMC2 HMMR EXOSC8 CDC6 EREG RFC5 VAT1 POLE2 DNAJC9 TOP2A ZWINT GINS1 PARP2 APOBEC3B ITGB3BP DCLRE1B ATAD2 PCLAF MOCOS WDHD1 CDK1 FANCI

Column: oncotarget-08-109436-s002.xlsx-CIN_vs_Normal-Name
Caption: effect size < -2, respectively. The list of those DE genes is provided in **Supplementary File 1**
Genes (1138): EIF2AK2 TMX1 GUSB TNFAIP8 KNOP1 SEMA3C ATG3 H2BC5 NCBP2 SPP1 FAF2 NCOA4 SMC4 NUSAP1 CCNE1 CEP97 SFMBT1 KDELR2 ATR ZNHIT3 TNPO1 DNM1 KIFC1 CHTOP PLXNC1 CYBB KCNS1 DCLRE1C RPL39L PALB2 ARPP19 HAX1 RAB15 RPS6KA5 PIK3CA RFXAP SLC35B1 U2SURP AIRIM HEATR6 OSBPL11 PHF20L1 SAC3D1 TROAP CARMIL1 SUMO1 EXOSC10 GPN1 CRNKL1 PDE6D VBP1 SLC15A3 ALG8 POLR2K ZNF12 ZCCHC10 DKC1 CDC6 TRIP13 RBM12 ARMC1 MCM5 MRPS11 PSMC2 GORASP2 USP24 BUB1B RPP30 NFYB OSGEPL1 CALU TBC1D15 EBNA1BP2 UBE3C CDC25B S100P CHEK1 HMGXB4 ZNF451 DEK AURKA DTL SUV39H2 NFE2L3 GPR19 THOC1 TTC4 PELI2 SCG5 AKR1B1 CBX3 DNAJC8 XBP1 RSF1 CDKN2A SFPQ CASP3 CDC25A ZC3H14 FOXM1 MELK ZHX2 EAF2 INTS7 DROSHA DRC9 WDHD1 AGTPBP1 GPATCH1 USP12 EPAS1 AGK DDX39A POLD3 SLC25A44 SMCHD1 TXNDC9 SMAD1 H1-2 NSD3 LCMT2 GCA DCK THAP10 IFNAR1 MLF1 SWAP70 TBC1D30 C1GALT1C1 MAGOH THOC5 CEP57 FBXO11 BCL2L11 HNRNPA0 ARFGAP3 ERCC6L NEK2 NCAPD2 TFAM MMP12 CYSLTR1 TTK PLSCR1 GLS2 EDRF1 PRR11 PSME2 GYG1 TEAD4 APOL6 ZWINT SHTN1 NGLY1 KNTC1 ZFC3H1 PRSS16 VRK1 TAF11 CDK4 CSPG5 MCM2 SOAT1 MRPL9 MRPL49 AGL SMC2 TOE1 HMMR ATP6V1C1 CEP295 CEBPZ PFDN2 H3C10 MRPL46 UBE2C PKNOX1 ELAVL1 NOL11 PSIP1 ZNF281 MYBL1 ANKEF1 NUCKS1 MAD2L1 DUS4L MSH2 MAGOHB RECQL4 PHIP MMP9 MTMR4 COX17 PSMD14 RBM41 CAND2 GINS1 TWSG1 RIOX1 ZFYVE16 DENND4A CCR1 HDAC2 PLOD2 DLGAP5 IL2RB RBMX2 FCHSD2 UCK2 VPS45 SNRPD1 RMI1 AK2 MCUB DDX18 PTPRK SRGAP2 GNG5 KPNA2 PAPOLG SLBP CRKL PRKDC NAA38 CDS2 PIM2 DDX60 MKI67 PRIM1 THAP9 SLC7A6 MAOA SS18L1 PRC1 DNAJC2 SERBP1 METTL3 EZH2 CDK12 TTF2 POLE3 CISD1 TFDP1 POLR2H RASIP1 GTSE1 GMEB1 TRIM45 MOB1A AUNIP EXO1 ZMYM1 ZNF764 TENT5A FTSJ1 APTX WARS1 PRPS1 PUM2 FOXF2 RAE1 LBR DIABLO TIMM17A RADX DPYD CLEC2D CDH3 DHX40 CUTC FAF1 SPAG5 GEMIN6 ANXA5 TUBGCP3 POLR2D SLC25A14 TRAF5 DPM1 NAP1L1 ING3 ITGB3BP MCMBP MDC1 CDCA8 CTCF AP5M1 GLT8D1 MOCOS PCDH7 CASK CSTF2 TNFRSF17 DSN1 ISG20 RFC5 SHCBP1 RPA2 BRIX1 FBXO5 ERI2 DCLRE1A IFI44L MTIF2 FAM20B PAFAH1B3 SNRNP25 EFCAB11 MUTYH SMC3 TMED5 RPAP2 VPS35 NUP62 NIPA2 H2BC12 RRM2 CDC7 CDK5RAP2 PPP1CC CLIC4 ANGEL2 GTF2E2 KCNS3 TBK1 GOLT1B CHUK RFC4 MYB MTRF1 LRIF1 MYO10 HLCS AIM2 RCC1 KIF14 QTRT2 YEATS4 TAF5L TMEM106C MTFR1 SMC6 SDHAF3 MRPL17 OIP5 MSH6 RAD51AP1 LSM14A NSD2 NCAPG PARPBP BUB1 ABHD2 CENPI NOP56 INPP5F STMN1 RNASEH2B CEP135 MIS18BP1 CSTF1 METTL4 MICAL2 PIGK AZGP1 RBMX CENPA LRRC8D MRPL40 ANP32B RBBP7 ADNP MTRR FA2H MED7 TMEM185B H4C3 HSPA14 RAC2 FTSJ3 GLRX TERF2 MICB PUS3 USP18 TMEM39A TIPIN HAUS7 FXR1 LY75 SLAMF8 MPC2 SEC22A TMEM183A SNRPA1 TPX2 DBF4 MCM6 AGGF1 TXNRD1 SLC30A6 POLE2 SRSF10 PMS1 NETO2 S100PBP TASOR DNMT1 CSPP1 NDUFA9 PDS5B C9orf40 CHI3L1 NOL8 DCLRE1B BUB3 TMEFF1 TNFSF11 ACTL6A CHAF1B CEP162 H2AZ2 GCHFR ORC5 CKAP2 CD38 NUP210 TIMELESS ELF4 PARP1 ACTMAP RBBP4 IFIH1 PTGES3 PTPN2 FRG1 GTF3A CDC25C NIF3L1 HSP90AA1 HAPLN1 COPS3 ACYP1 HNRNPH1 RAD51C COG2 POT1 SCML1 TNFSF10 AP3M2 UFD1 EXO5 DONSON PSMC3IP MPHOSPH9 NUP50 IQCB1 ACOT9 PRPF38B RRP15 STEAP1 RAD54L HAUS6 ABHD10 MCPH1 FMO3 POGLUT1 MTERF3 CENPU TTLL5 PRKCI SIPA1L1 MYCBP SUV39H1 TEFM FPGT TUBGCP4 TSEN34 SPDL1 STXBP3 SLC16A2 TSN AGFG1 DTYMK NUP107 KIF18B UPB1 TEX10 SUZ12 CELSR3 KHDRBS1 PIK3R3 GNB5 NUP43 NUP85 ARL6IP1 PPAT ILF2 NEDD4 SSX2IP DHFR CTPS1 NASP ABCC4 RPS6KA3 BCCIP NMI F8 EXOSC8 GK3 H2BC9 CEP152 EMC3 NUP37 SLC43A3 MRPL3 ZKSCAN5 BDH1 POLA2 TTF1 MB CKLF TMEM258 KIF20B NTAQ1 RRM1 NDUFA6 SCNM1 NAA50 PSMG2 PAXIP1 SRSF11 OPA1 COMMD9 MMD NSUN3 DYRK2 HELLS TAF5 SLC5A6 MCM3 POLD1 FANCL GTF2E1 PTTG1 TTC13 NDC1 NMB CDC20 TOP2A RAB33B CENPM OAS2 ALG6 POP7 MTF2 OBI1 TAF2 CYP27B1 CRCP TTC31 SKA1 MEST C3orf52 FADS1 MRPS31 FANCE CSTF3 PRPS2 TOR3A H2AC17 CUL2 SET LMNB1 PHTF2 YY1 LYZ SMYD2 SP3 ZNF232 JTB HMGN2 SART3 PXMP2 TRMT13 PTK2 MORC4 DCP2 MDK RFC2 LPGAT1 CCNB1 STS CNTRL NCAPH IRF7 ANKRD49 GDAP2 CALML4 DMTF1 CCNB2 GNRH1 NFATC2IP WDR5B UBE2L6 ASPM OXTR PDIA5 C3AR1 ZCWPW1 CENPN TMSB15A POU2AF1 BID GLA DUT SAXO6 HJURP H2BC12L PPT1 MBD4 IFT25 XRCC1 CBX1 ADAR GPALPP1 RFC3 METTL18 C2orf42 FEN1 KARS1 SYNJ1 SMC5 DEPDC1 HSBP1 DDX24 ZNF267 SRSF1 H2AC11 TYMS ARHGAP19 PASK MCM7 TFDP2 ANP32E MED14 SLC35G2 CCNF SLC25A16 TMEM97 CTPS2 NFYC UPF3B CCDC88A EIF2S2 ACD HNRNPR ZFYVE26 B2M CDK1 MRPL57 NUDT1 SLC52A1 ORC6 COMMD4 ELOVL5 PSMA2 HLTF C12orf43 CD14 MEPCE CACYBP E2F8 ZC3H4 ANKRD28 TPGS2 IFIT3 SNX5 LHX2 POLR3C TK1 NUP133 SNRPG MEA1 BST2 UMPS MED4 ATF2 KLHL23 TTI1 MX2 ERH WASF1 AGPAT5 NUP42 NIBAN1 GLRX5 NAGA CCDC177 EAPP USP39 RAD51 PPIH RASSF9 STAG1 PMF1 BRIP1 ADSL RPL26L1 HINFP USP48 FCER1G SPCS3 NCF4 THOC2 NARS1 CPSF6 UTP25 PSMF1 DCTPP1 SLC25A36 CXCL1 RABIF MAK16 HMCES DNAJC9 ELF2 RTF2 HSPBAP1 EIF2B5 INAVA C9orf78 BRCC3 MTPAP MTR SNRPE FMR1 ACP1 MGAT2 LAP3 SEC23B TBC1D1 TFB2M FAN1 RNASEH2A KIF20A CDKN2C DGCR8 CDC123 PRIM2 ACACA GLRX2 BBX CCDC93 GTPBP8 H2AZ1 PARD6A ELF3 KLHL5 SEC23IP FDFT1 RAD21 PSPC1 CCT5 SYK PSMA5 CLSPN TMPO CNOT7 AURKB SEC62 ERAP1 RHEB PAK2 HDGFL3 POLE LPP STAG3 PBK TMEM38B RBM22 TFEC HMGB3 GINS3 SPC25 SRP54 BIRC5 PAQR4 HCCS LAMP3 TAF7L C1QB CTSS SCAI RANBP17 MRPL22 DPY19L1 TAF1A BORA IFI44 KYAT3 APOO IFI16 RSRC1 STIL SLC9A6 PSMB9 MCM10 ENOX2 ASCC1 ICE1 MFAP1 FANCI CENPQ STAT1 KRR1 NOLC1 NUP62CL TRIM44 LSM3 ZC3H11A PCLO SLC35A5 PYROXD1 NUP160 MDH1 MIS12 UBXN4 TOP3A UGT8 SLC25A5 SLC25A17 ADI1 PTDSS1 SAV1 APAF1 UPF2 TOPBP1 GINS2 NSL1 RB1 IFI35 USP1 APOL3 IER3IP1 CEMIP2 ZNF266 ERVMER34-1 UBA2 FANCA HDAC1 MRPL11 PSMD12 TRMT5 PSME4 RPP25 KIF23 SYNGR3 CTNNBL1 AARS1 IPO9 TMEM255A KIF18A TRAIP PEX19 PGCKA1 ZZZ3 ADAMDEC1 EBAG9 VANGL1 HPF1 NUP155 E2F6 E2F3 IGSF6 TFIP11 RFC1 GIPC2 LGALS8 RACGAP1 LIG1 POGLUT2 SEPHS1 LSG1 HAUS3 WDR3 PAICS HAS2 ATP2C1 APOBEC3G CMC2 DPY19L4 PDSS1 PGM3 RNF138 PLK4 ZWILCH SNRNP27 PSMB1 MRE11 STK3 SIVA1 SYF2 PLA2G7 TCP11 IL17RB ASTE1 ATP13A3 GTF2F2 TIMM8A PARP2 MPHOSPH6 CCNE2 FASTKD3 CEP192 NPM1 CKS2 RFX5 MTERF1 SDHB EXOSC9 PCLAF SLC38A1 NCAPD3 PTRH2 MMACHC NXT2 WBP11 TMF1 RAB27A FN3KRP RPA3 PLEKHF2 NDUFB5 TMEM268 BRCA1 HAT1 CEPT1 EMC8 MACIR CDC23 ZNF200 PARK7 SEC61B RAD1 BLM LSM6 RECQL RNPS1 HEATR1 NCOA3 ANOS1 OSMR PAIP1 SLC38A6 PSRC1 MICA TFR2 APOBEC3B NUDT21 NEFH TM2D1 MCM4 TDP2 CEP63 C2CD5 GART CCHCR1 MYO3A GTF2H1 SAFB2 SRSF3 CBX5 CCDC25 CBFB CENPF ENO2 RBL1 RPF1 SMC1A RTRAF CENPE GPN3 CEP55 SYCP2 FNDC3B CREB1 CLEC2B CDKN3 RUVBL1 EXOSC2 HADH NCF2 RFWD3 ZNF473 MAD2L1BP RNFT2 NDC80 TEDC2 ZNF184 NEMP1 TDP1 TACC3 POLA1 ATAD2 STOM RIBC2 NVL GK PARP12 PSMG1 KIF15 HMGB1 ZNF148 SLC33A1 TOR1B RBM15 RPGRIP1L ARHGAP4 RNF2 RABGAP1L DDX27 PRDX4 XAF1 ECT2 CHMP7 IFI30 FIRRM IMMT RIC8B KIF2C ORC3 HMGB2 PPP1R3D VPS16 GNPAT CCP110 TEX30 ATG12 POGK ENY2 TERF1 SRP19 PDCL C5 C5orf22 HERC5 SHMT2 DDX46 TRNAU1AP GINS4 LMCD1 MRPL13 CCT8 SUPV3L1 PSMA4 RIN2 DERL2 INTS12 BOLA1 CDT1 CSTF2T LRRC40 TAP1 RANBP1 CAND1 CHAF1A KIF4A TPR MIS18A CDC73 PLSCR4 NRIP3 TMEM243 NCAPG2 TAF12 PSMA6 ZMPSTE24 SYNM IFI6 ABAT FANCG SLF2 MTHFD1 CKS1B XRCC4 ERGIC2 EIF2AK1 PPWD1 HPRT1 GMNN CHCHD3 USP8 CNOT6 LUC7L3 NKRF HACD3 TUG1 DBR1 CEP72 XPO1 MPHOSPH10 CCNA2 FAM184A ZNF638 RMDN3 OARD1 DERA KIF2A TPRKB AGO3 ETAA1 H2BC11 DESI2 HTATSF1 CCDC15 NBN UGGT1 TBC1D31 PCNA SAP30L COPB2 HSPA13 ALMS1 DAP3 MTHFD2 NCBP1 LSM5 METTL2B DDX11 INTS8 TRIM37 KIF11 MIEF1 CAMTA1 MGA OLFM1 GCH1

Column: oncotarget-08-109436-s002.xlsx-CIN_vs_Normal-Name_1
Caption: effect size < -2, respectively. The list of those DE genes is provided in **Supplementary File 1**
Genes (822): BAZ2A GFRA3 SGSH ABR CDH22 CYP2B6 ZNF16 DKK2 EPB41L3 ZHX3 ATP6V0A1 CELSR1 BMP10 COBL SNX29 SPMAP2 DHX32 NEU2 OR2F1 G6PC2 NAT8 SNX17 ALDH2 GPT HDAC5 CBX4 TSC22D3 VWA7 RRP12 MYL4 CHMP6 DHRS1 EIF2B4 DPP4 TMEM179B C2orf72 ARHGAP10 IBSP RAI1 KCNE1 ACAA2 EREG BTBD2 UNC119 ARHGAP1 PHF7 TBX3 SPEG BAHCC1 PCDH9 TST PCDHB11 CPEB1 CAP2 FKBP8 HFE CFLAR KCTD17 EDA2R MARK2 PTCH2 DES PCDHA5 TMPRSS11E PCDHGA10 MOSPD3 SULT2B1 GID8 SEC61A2 FHIT DNAH2 MBP ARHGEF4 CCDC6 CCND1 MAPK10 HCRT HEBP2 FMO2 TRAK1 RASAL1 CPA4 FGF4 CCNG2 HSPB8 IHH DHRS12 TAC3 RASAL2 SLC27A6 PDE2A HBZ KIAA0319L SPARCL1 RCAN1 PLAG1 SMG6 RAB5A FAM53B SPRY1 CITED2 AGPAT3 NLRX1 ZBED2 BAIAP2 KCNAB1 UTRN ITGA9 MYH13 IFNGR2 P2RX7 KHNYN RPS4Y1 MAU2 ATOSB ERO1A GPR27 HGSNAT AR TMEM8B CHIA WHRN CACNA1B PVR RALGAPA1 RXFP3 RAB6B NPAS2 ACTB PDE7B GUCY2D CLN8 STN1 MAP4 CSRP3 LPIN1 NCR2 PDCD4 PCSK2 APBB1 ASAH1 PRSS22 SMPD2 PADI1 SPRED2 IL1RN TEC GADD45A SGK2 CYP2J2 SMO CORIN CSTB KIAA0232 GAPDHS CTIF QDPR PABPC1 ST8SIA2 EVC VAX2 TBC1D9 DOP1B ENPP1 LDAF1 AFF4 CDX4 NPR2 RAPGEF3 CFD MYL5 GRN MAL GID4 TRPS1 HECTD4 WDR26 TAAR5 TP53AIP1 MTMR10 MYO15A MT3 ZNF365 SH3TC1 COL14A1 LFNG EPN2 FAM110B EHD1 DOK4 PRM1 GULP1 ZNF426 EEF2KMT TSPO2 ALDH1A1 RXRA SMPD1 MAP2 HTN3 EML1 GPR15 B9D1 MS4A3 MREG DPEP1 CAB39L BMP4 KIAA1614 KAT6B SLC6A7 KIF1C GPR22 VN1R1 MAB21L4 MFAP5 PINK1 PKP3 CD24 RNF123 TRIP10 PRAMEF10 MYO15B GNG3 MAOB PPP5C MT4 MYLK EMP1 GALR1 GGTLC1 HGH1 PRKCH PHAF1 ZSWIM8 FRMD4B ROM1 SIRT6 TENM1 USP2 PLEC SLC22A8 SCN7A KLC1 SLC29A3 ROBO4 RIPOR1 TMED3 GRIA3 CCDC85B PAQR5 HOXC5 HIPK1 GRIN1 PPP1R3C GFAP KANK1 CAPN10 PEX7 ARK2N LRRC61 ME1 CSPG4 CD207 AMFR NAP1L2 TNS1 KLK12 ZNF219 GCG STAR HRH3 OSBPL1A TRPC6 ANO10 GPR137 CRB1 RMND5A GAB2 SLC24A3 MROH7 PCDHB13 KLK8 CRHR1 CDKN2D CRLF2 KIFC3 UCKL1 NLRP1 COL17A1 IGHMBP2 LIPF F3 MOSPD1 CSRNP3 GRIN2B DACH1 AHDC1 ZNF264 MYT1 CLTCL1 NOS1 MYOZ1 UST ATF6B RNF43 PHLDA1 WNT6 SDK2 TPSG1 AP1B1 PLCB4 MCHR1 TMC6 RAB11FIP4 ZMYM2 ITCH BLTP1 ZBTB43 PTEN DDAH2 ODAD2 SCN2B KAZN RANBP9 CAST MYCL JMJD7 DOCK9 ARHGEF5 CRYAB SIX6 CCDC70 MYCT1 PDGFD LANCL1 FOSL2 MUC8 CRISP3 DKK4 PDZD7 ITPRID2 MAPK7 SIGLEC6 IL36RN KCNK10 FERMT2 MYH7 FSHB TRAF3IP2 ADCK2 CACNA1H DLGAP1 TMPRSS2 DEAF1 GCKR PHYHIP AGER LTBR DCXR EFNB3 PKNOX2 GJC2 STK24 CPS1 CDC42BPB CFAP70 PRDM4 ALDH4A1 SKI ACP3 UPK1A C11orf68 PNMT LRRC20 CDHR1 ATP4B CYP26B1 CD177 TNXB VARS1 CHAC1 TBKBP1 KRT3 RHOD YOD1 EML3 CHRNA4 GALR3 ROR1 ASAP3 GYS2 CPA2 HPGD SCRG1 TRIM13 PRLR LALBA CAPN5 APOC3 EPHB1 TOLLIP PLD2 C8B CRYL1 RNPEPL1 PRRC2B SGPP1 CER1 GPC1 TEX12 CWH43 MYO1A AXIN1 ECHDC3 RGS12 WWC1 TRIM15 SFTPD PIP4K2B TREX2 TM4SF5 PRRX1 GABARAPL2 SHBG RARG HAS1 PHLDB1 MAP2K3 LBX1 DNAH9 L3MBTL1 TMEM35A SLC4A3 DCN CHRNB3 DMTN FAXDC2 GPX3 ARR3 HBP1 TNK2 PGAP4 FAM222B SLC35F6 ACAA1 HPSE2 MICAL1 TREML2 CYP2F1 TTC39A PEBP1 PIK3R2 PLEKHA5 SNRK COL6A1 CRCT1 MAGI1 PPIF ARL4C NCDN CELA3A GPR157 RECQL5 PCDHB3 BEX4 FLRT2 RBMS2 ADAMTS9 SLC22A17 ITGB3 RASA3 CALCOCO1 JAM3 MST1 CFAP410 IRS1 ENOX1 LRRFIP2 TUBA4B SERPINB1 ACOT11 PHOX2A MTMR3 COL5A3 ZSCAN18 OR2C1 SMARCD3 FZD7 PDC CIDEA PYY SLC66A2 PRELP KRT85 IL13RA1 CELSR2 ZNF675 PAPSS2 GSTA4 RAB6A GCAT TRAPPC6A PLPPR3 NME4 B4GALT1 CLDN17 PCBP3 KCNIP1 ZFYVE21 RCVRN ZNF471 CAV3 GYPB WBP2 PER1 HMOX2 GPR50 CDA TM7SF2 AFDN ESR1 EPHA1 GDF5 TIMP2 SYNPO2L RGS20 MYOC ACAT1 SASH1 HOMER2 NDRG4 EPHB6 ACADVL SLC15A1 DVL1 FHL1 SLC5A1 MATN2 NRG2 CAMP PAX4 PTP4A1 PKD1 SOSTDC1 VAT1 SLC35C1 RAB40AL ST14 HPN TTC21B CACNA1G ADD1 EFEMP2 GAMT EDN3 CDK5R1 TUB RPH3A MN1 KLHDC8A NPHS2 ADAMTS13 MPRIP SYNGR1 GGA1 HTR3B RETREG1 GPX5 RFX1 ITM2A UBXN6 DBNDD1 UPP1 FAM110D DCTN2 HMOX1 ADIRF CYB561 LMF1 CHMP1B SPTB ZFHX3 LYRM1 TAC1 TBC1D9B PDYN NOVA2 BCHE PLA2G6 FNDC4 NDST2 SGSM2 POM121L2 ART1 EPS8L1 RGS14 HPX MINDY1 ICOSLG PCDH12 DNM3 EPS8L2 DUSP3 SLCO2A1 ARF5 TRIM16 RBMXL2 RIOK3 CSDC2 GNA14 MACF1 CXCL14 VAMP2 FAM193A BNIP3 CXCL12 OR6A2 THSD4 MPST MTNR1A CACNG3 IL17RC ZNF91 ELMO2 DHRS9 AHNAK SH3BP5 KDM6B FGFR2 RREB1 PYGB DLG2 CLOCK SLC37A1 OPRD1 MXD1 NMRK1 MLC1 PLXNB1 GOLGA4 PLIN3 PGAP3 CLCF1 RUSC2 GRINA SFTPA2 TOM1 SFTPC ACTL7A MGLL NCOA1 PLBD1 BCL9 SF3B3 CRYAA RNH1 TPPP ACTR1A TOM1L2 GALNT8 FUT6 PDGFB ID4 IL18 UPK3B EFR3B CSNK1E KSR1 PLEKHM1 LRP10 ZC4H2 ECHDC2 ABCC9 POM121 HOXB9 DOCK6 DEFB4A ALS2CL GREB1 FBXW10B DOCK4 UBL3 CRLF1 PLA2G5 NMUR1 IBTK PPDPF SHB SMOX TMEM134 C1orf116 PCDHGA3 MLXIPL DKK3 CSRP1 SKAP2 SLC7A2 ACRV1 CA12 ZNF710 FGF1 PTGDS AMACR RNF208 ARL2BP NPY1R ALOX15B PORCN RUNX1 NCK2 NINL IL22 KCNMB4 TPM4 ST8SIA5 PTH1R HIPK2 ALOX12 CHST2 HTR1E CXCR2 CRTC1 ARRB1 ITPR2 FAM107A ELOVL1 MTCL1 CTNNBIP1 POLR2A DUSP14 MAFK MPPED1 MASP2 NFATC4 TLE1 KCNK13 SLC48A1 RHBG RTL8C TTC22 HYDIN STIM1 TGFA ENDOD1 ARID3A CALB2 EPHA5 CD4 CCND2 NOL3 PTK6 INTS15 CPLANE2 KRT2 SLC13A2 GAL3ST1 PACRG GFOD2 PALM TRIM48 ARHGEF11 NRTN HAND1 RFPL2 SYN2 KIF17 SLC7A5 ITGB5 SCRIB CHST8 MAPRE2 TGFBR3 CD59 PKD2L1 PGM5 KRTAP5-8 EEIG1 BBOX1 BCKDHA ITPR1 TYR KDM4B ARHGAP28 ZIM2 TUBB6 FLVCR2 ARHGEF10L PHACTR4 REG1B OR7A10 SNX24 PLAGL1 ZFP36L2 CAVIN1 ZNF467 SLC6A11 PDE3A IL11RA SERPINE2 BNC2 ADGRL1 CPPED1 AGFG2 BEAN1 SERPINC1 PCDHB6 P2RX6 GFRA4 GCGR ZNF493 PLEKHG6 RANBP10 GSTM5 KRT33B SEMA7A SLIT3 GJA1 RDH8 FRAS1 ZNF835 NELL2

Column: oncotarget-08-109436-s002.xlsx-Cancer_vs_CIN-Name
Caption: effect size < -2, respectively. The list of those DE genes is provided in **Supplementary File 1**
Genes (973): CCN4 ARPP19 IFI44L CHST2 UBR5 DONSON ZNF263 TCF7L1 SUZ12 RBMX2 ZNF410 CHD8 TRRAP SNX10 MSH6 CD163 ELAVL1 PRPF3 WDR37 MARCKSL1 XAF1 FBXO38 DEK UBR2 ARID1A FAM168B CEP290 CREB5 CDK1 CWC25 HPRT1 ADAM19 UCK2 EPYC RYR3 CEP170 RPAP3 LRRC8D NEK9 ADAMTS9 PARPBP POPDC3 CHORDC1 RBM28 ZSCAN9 CXCL13 RIGI OPA1 KLF7 CTSZ ABI2 PRP4K PTCD3 TCF3 ACTB PXN RINT1 DCUN1D2 ECT2 P2RX5 GOLGA3 KDM3A CCDC91 PHF20L1 DPY19L4 MCM3 MAGEF1 RNF115 RASA2 MEX3C NBN MAP4K5 ZBTB1 ALKBH1 SAXO6 PGS1 TAGLN DCBLD2 TAP2 SP2 NSUN6 PRPF40A ACTL6A NEDD4L MAP3K7 NCBP1 KIF23 AHCTF1 ENAH GRB14 PAWR BNC2 SMNDC1 IL1RAP AGO3 SLC5A3 ASTN2 TEFM EIF2S2 TBC1D30 NRN1 CAND1 RO60 POP1 ANKRD36 AVL9 HNRNPA3 SEL1L TLL1 GCLM PSMA6 ITGB1 ZC3H7A KLHL20 RPN1 EMC1 TRIM45 SRSF1 ANKRD26 FAM216A ANKRD27 TRHDE STK38 LRRC8B RAD52 IFI44 TXLNG RAD51D ADNP2 WRN SENP5 PRUNE1 FNBP4 MNAT1 U2SURP FAM111A CDC50A MICB CSE1L RNF34 BRIX1 MAP3K13 CCN2 DEPDC1 TMEM230 DCUN1D1 XPNPEP1 ZNF592 NTAQ1 HSF2 WEE1 GABBR1 LRP12 KIF5B RRAGB ZNF507 PCSK1 DMRT1 MLLT11 HEXA NCOA6 GMFB MGAT4A POGZ TFCP2 PDIA5 COL11A1 AFAP1 SERPINH1 OGA BANP SBNO1 SUMO3 FHOD1 TRIB1 IQCB1 MBD4 METTL22 PHTF2 CHD1 RSAD2 BICRAL IFRD1 DNAJC2 EIF1 CLASP1 RRAGC COL16A1 HAUS6 MAP3K2 POU2F1 TTC17 PRKDC ATP2C1 KRR1 GLS ATG2B CALB1 HP1BP3 RECQL RBBP6 SPP1 DUSP12 SLC52A2 PPP4R4 KBTBD2 JOSD1 CFAP44 ZFAND6 SHTN1 KCNMB3 RIF1 SIAH1 CMC2 MICAL2 ACP1 C5AR1 CCNL1 FAR2 CCDC93 COL4A5 IGF2BP2 RBBP5 NTM DDX42 SS18L1 B4GALT3 GRB10 TRIM36 IGF2BP3 CCNL2 RAB3GAP2 FXR1 KDM1A CSPP1 PUS7 MAD2L1 PPP2R2D RNF114 AGO2 DNA2 BICRA NCBP3 TRIO USP13 TFRC PIAS2 GGNBP2 FBXW2 RAD54L SOS1 AXIN1 HSP90AB1 USP12 PPP4R3A HERC5 NUP85 SPIDR PARN LIPG PSMD2 ZNF473 FBXO5 MRC1 CDCA3 RPS6KC1 RNF19A FANCL ARIH1 NAE1 FUBP1 RBM14 ATXN2 SLC38A6 CSNK1D CELSR3 MIS18BP1 CXCL9 PLAU R3HDM1 RGS1 POLG2 TANC2 LUC7L3 GOSR1 INPP4A CRKL SCAF11 PPAT NGRN RFC4 ATP6V0A2 SEC61A2 KNTC1 ABCA1 ABHD10 TDG CNOT2 ITPKB IFIT2 SCAF8 LSG1 CCL18 TTBK2 PDP1 TOPBP1 TASOR2 PEX13 CRY1 ST8SIA1 SEC23A MAGEA11 NR2C1 AIM2 ITGA4 THUMPD2 CHD1L STAT1 ELP1 DSCC1 MFAP2 FBN2 DENND4B PTH2R SKIL ZBTB11 BBX DRC9 SLC25A17 FABP3 RMI1 FOXJ2 CALD1 SERTAD3 MCAM RGS2 KIF14 USP24 ANKLE2 TRIM9 SOAT1 LRFN4 DUSP10 HOXD11 CORO1C CCR1 IGF2R NUP62 SLC16A1 ZNF45 TDP2 CEP83 ORC2 SRSF11 ARL6IP1 TP53BP2 STAG2 BTN2A1 IL12A ATR TWIST1 YLPM1 APAF1 DERL1 GMPS FGD6 SNRPB2 WSB1 PAXBP1 DHX57 HMGB3 MON2 CENPI SYT17 TAF5L MAPK1IP1L MAGEA1 PSAT1 NUP155 HACD3 DCUN1D4 INTS8 CALCRL HIPK3 TNFAIP3 RB1CC1 SOX12 ENGASE RAD1 SLC6A16 PSMD14 LASP1 ATAD2B GJC1 MORC3 SULF1 NELL2 PSMC6 JMJD1C FOXD1 SAE1 CDK17 PCNX4 CSGALNACT2 SLC36A1 EIF4A2 KLF10 TMPO ZC3H11A CEP152 BPTF SMC6 APMAP GTF3C3 ORC6 COG2 METTL3 MYH11 NUP153 GTPBP4 INSM1 FSTL3 NETO2 FZD7 SETDB1 CUL2 GOLGA8B TMEM158 CACNA2D1 HSPD1 UGGT1 UCHL1 XPO4 IL1A PLXNA1 MTMR4 NOL11 NCBP2 USP14 RAB11FIP3 MDC1 SETD1B KCNS3 CAMSAP2 NFATC2IP CHKA RNF13 SETX PRKAA1 CLIC4 INPP5E SELL ADAM10 PLAUR STRAP BCL6 MAP3K20 HNRNPH1 EN2 CDC23 CEP170B DGKE SFMBT1 GDI1 ACTR2 PLA1A MPP3 WBP11 PTBP2 NMD3 SPHK1 HK3 OSBPL9 CCDC88A HERC1 TMEM268 THOC2 NUCKS1 CREBBP UPF2 REEP1 MTHFD2 CSPG4 STX2 SEC31B SUPT16H FTL STK3 TGFBR1 TBK1 PRPSAP1 RTN4 PARVB ATP2B1 PTPN11 KHDC4 DCAF13 ZNF281 POGLUT1 MLLT10 FILIP1L IL24 SNRPA1 NFIB DESI2 SLC25A16 IFIT1 MRGBP MYOT ABL1 THEMIS2 CCP110 SAV1 DNMT3B SLC33A1 TJAP1 HSP90AA1 MYLK CNN1 MAN2A1 FNDC3B FYN LEMD3 NUP205 PAQR3 SYT1 GZMB ULK1 SNRPG RNGTT CEP97 RAD21 TARBP1 ADAP2 TRAM2 TNPO1 ARMC1 HSD17B6 ADAR SOX11 PPP1R12A CPSF6 SENP2 DDX11 TEX10 IMMT TRIP13 CDC25B GLT8D2 ZNF451 PTPN12 EIF2AK2 PIKFYVE FAM53C YEATS2 LPIN2 ASNS CDKN1B TUG1 ENO2 ASB9 WAC TBX19 KLHL24 DKC1 MED6 PPFIA1 OGT IL6 MNX1 NR3C1 TRAPPC10 SIRT1 HIRA ADGRE2 PRKAB2 PWP1 IMPA1 SCML1 TAF1A CALML4 NONO USP1 SEC62 TTC13 CEP72 ATRX NSD1 ZBTB38 PCK1 SHOX2 C5orf22 DDX60 RRP1B NELFCD PRELP NEK7 ATG14 CBX3 EED SENP6 WDR5B SMG7 NCAPG2 C1orf216 ADPGK HNRNPU CLCN6 HNRNPK PAX6 URI1 TCERG1 PFN2 ACLY DPP8 SGPP1 RBM6 C2CD5 PHLPP2 B4GALT6 CELF1 LPP EDN1 PTK2 APPL2 MEF2A MAGOHB PTDSS1 ISG15 H3C10 SLC7A6 ENY2 MTMR12 SSR3 SDC3 F2RL2 TARDBP DIDO1 GAD1 GOLIM4 USP36 PDE8A WWP1 BCAR3 RASSF4 MEST ADTRP UTP25 LARP4 TNFSF4 BRCA1 NIT2 ABCG1 ATAD2 THBS1 ARFGEF2 EMSY MMP12 NFATC1 ODC1 SMYD3 SLC25A32 HNRNPH3 ZNF236 ZNF84 FBXO11 IVNS1ABP SFPQ MRPL3 CD80 KDM7A TNFAIP6 ICAM1 RBM4B H2BC21 NFS1 TAF1D ETNK1 ZNF10 ZNF274 RAG1 ELF4 PREP ABCF1 NTS ICE2 TNFRSF1B CXCL8 PDPR ZBTB35 CYP26B1 BRD9 STK17A GBP1 CDYL ERG PTPN2 GRP DAP3 MACF1 HSPA9 LCAT ZNF165 BUB1 PDCD6 FST DNM1L SLC4A2 DENND5A RIPK2 UBA5 COMP TAF5 CXCL11 HPCAL1 ZNF695 LHX2 PRKCI SMCHD1 ZNF638 SUPT7L KDM5A MYEF2 SCYL2 SHC1 ABL2 RUBCNL STK32B GFPT2 IGSF6 HLTF TCFL5 PTPRB ESF1 FN3KRP TASP1 TDRD7 LRIF1 ZFC3H1 KDM4C KIAA0040 SVIL MANBA HMCES MYNN DSG2 TBP ZDHHC11 RYK GCFC2 KCNMB4 PCDHB11 CSTF3 PRKD3 NSL1 NT5DC3 KPNA1 HERC4 PMS1 BCL2A1 MED13 SACS MAP2K1 KLHL23 RFX3 ZNF180 URB2 DDX18 LPCAT1 STK4 SDS ASXL1 GSPT1 ACTN1 GABPB1 NOL8 GALNT2 DENND1A DDX47 E2F3 PDHX CD83 ZFHX3 C7 IFI30 MELK SP100 COPB2 ABHD3 DPYSL3 SCD5 GSAP CXCR4 TAF1C CBLB LAMC2 ITGA5 ARMC8 TRMT11 TAF2 INHBA TBCE ZBED4 CHODL GARRE1 OTUD3 CTSL AGTPBP1 CPSF7 PIK3CA GEMIN2 OSBPL11 C17orf75 MFAP5 SLC20A1 SERPINE1 SLC38A2 DHX35 NUP160 METTL4 USP15 MYO5A CERS6 FOXJ3 ARHGAP12 TENT4A VPS8 DMTF1 BCL2L11 ICE1 HSPA13 CENPN ARHGAP29 PUM1 ETS1 TMX1 MAPK8 WARS1 SMYD2 SPAG9 MTERF3 KANSL2 SCAF4 APOC1 TMCC1 STAU1 MFN1 ZFX UBE2Z FOXN2 E2F1 USP18 TAF15 FCGR2A STRN3 ZNF639 UBA2 BUB3 MOCOS MAPRE1 DLST ANGPT2 AARS1 LSM14A CCDC59 ERH CBLL1 KLF9 TBC1D31 PRPF39 CBL RBM12B THOC1 PTHLH SLC29A1 SIM2 APOE KLF12 NEMP1 SLTM PARP12 GAL CEP192 CTH POLR2H SP110 ERGIC2 FOXM1 CLIC2 PLSCR1 RALGAPB P4HA1 ZNF292 ZNF764 EXTL2 ATP6V1C1 CYFIP2 SRSF9 UTP6 COL8A1 MOK ACOT9 POSTN SLC35G2 CYP27B1 METAP2 GNA12 SRSF2 CCL8 SLC23A2 PLA2G7 SRSF3 DENR CAP2 RBL1 SRPK2 MRPS30 POU4F1 TGIF1 ARHGEF7 WASHC4 USP33 KIF3C CDK2 PTP4A1 PHIP BTN2A2 MTFR1 UCN SUPV3L1 MPHOSPH9 NVL TYMS SLC25A36 SRSF10 MAP4K3 SGSH TREM1 PALB2 TMEM135 DBF4 CDC27 TUT4 TFEC CASP8AP2 MTF2 SPAG1 SRSF5 RNPS1 RUVBL1 SPRY4 SNX4 COL8A2 METTL17 PPP2R5E IARS1 WASF1 POGK GOLT1B COPS7B PAK2 BLM WNT11 SART3 RAD17 TGFBI ANP32E GREM1 LRCH3 PLAGL2 SMG1 CDV3 PCID2
